Paper: PMC2412898
Source: Rummagene, which extracts columns of genes from supplementary tables. Genes are given as human symbols even where the study used another organism, and not in the table's order.

Column: 1755-8794-1-16.nxml--Unnamed_1
Genes (15): ADD2 ADRB2 ATP6V1B1 AUP1 FGB GPC6 ICAM1 MMP3 MMP9 PLIN1 PRKAR2B SCN7A SELE SLC4A5 TDP2

Column: 1755-8794-1-16.nxml--SNP
Genes (15): AGT ASIC4 HLA-DOA IL1B IL6 KCNE4 NOS3 PRL SLC12A3 SLC17A2 SLC19A3 SLC22A3 SLC2A2 TGFB3 VCAM1
